Paper: PMC9081605
Gene lists read by software from the paper's tables and supplementary files (Rummagene). Names were converted to human gene symbols, whatever the organism studied; row order is not kept.

Column: DataSheet1.docx-3-Supplementary_Table_4_Gene_expression_data_expressed_as_fold_change_over_untreated_control_from_JEG-3_cells_after_exposure_to_PFOA_or_GenX
Caption: Click here for additional data file
Genes (39): ABCC3 ABCG2 AHR AHRR CAT CGB5 CTNNB1 CYP19A1 CYP1A1 CYP2E1 CYP3A5 CYP3A7 EGFR ENG ESRRA ESRRG FCGR1A GH2 GHR GPER1 GPX1 HIF1A IGF2 IGFBP5 IL6 MT-CO2 NFKB1 NFKB2 NR3C1 PGF PMM1 SLC2A1 SOD1 TGFB1 VEGFA VEGFB WNT4 WNT6 WNT7B
